Paper: PMC10942984
Gene lists read by software from the paper's tables and supplementary files (Rummagene). Names were converted to human gene symbols, whatever the organism studied; row order is not kept.

Column: 44318_2024_38_MOESM1_ESM.xlsx-Library-Unnamed_1
Genes (40): XRCC6, EP400, DDX11, CHD3, MRE11, HLTF, HELQ, INO80E, SMARCA2, DNA2, ATM, PIF1, SMARCA1, FBH1, WRN, ZRANB3, BLM, SHPRH, SMARCA4, GEN1, HELLS, EXO1, POLD3, ERCC3, SMARCA5, CLSPN, ERCC2, ATR, SLX4, MUS81, RUVBL1, CHD5, ATRX, SMARCAL1, RAD51, ASCC3, SETX, CHD4, CHD2, CHD7
